Paper: PMC9509387
Gene lists read by software from the paper's tables and supplementary files (Rummagene). Names were converted to human gene symbols, whatever the organism studied; row order is not kept.

Column: 41467_2022_33394_MOESM14_ESM.xlsx-Table_S11-Unnamed_17
Caption: 0.41% that has been robustly associated with AD pathology in previous EWAS studies of AD**11**  Supplementary Data 11
Genes (145): ABLIM1 ABR ABTB3 ADAM10 ADGRG1 ADGRG5 ADK AGAP2 ANK2 ANKFY1 ANKRD11 ARHGAP22 ARHGAP23 ARHGAP45 ARHGEF10 ARHGEF17 ASB2 ATG16L2 ATP2A3 ATP8B2 AZU1 BCL2 BMP4 C1QB CAMTA1 CARMIL2 CCND1 CCR7 CD101 CDH9 CFAP73 CHI3L2 CIMIP4 COL25A1 CPEB1 CPEB4 CPLX2 CREB5 CSRP3 CUX2 CXXC5 CYB561 DDR1 DENND1C DGKI DLGAP2 DNALI1 DOK3 DUSP22 EDARADD ESR1 ETV3L FBXL14 FBXO17 FBXO21 GAS2L1 GCNT2 GJC2 GNG7 GP5 GPR15LG GPR37L1 GUCY2D HELZ2 HMGCL HNRNPF HOXA2 HOXA3 HOXA5 HOXB7 HOXB9 IRS2 ITM2C ITPK1 KCNN4 KDM2B KIF21B KLRG1 LOXL2 LPIN1 MAD1L1 MAMSTR MAP1LC3A MAP3K14 MAP4K1 MCF2L MPL MPO MRTFB MTA3 MYO1C MYO1F NDUFS8 NRXN2 OSBPL5 OSCAR PDLIM2 PFN3 PGCKA1 PLAT PLCB2 PLD4 PRDM16 PRKCZ PRKG2 PTK6 RBM33 RHBDF2 RHOB RIN3 ROCK2 RUNX3 SCN2B SERP2 SH3PXD2B SIX5 SKAP1 SLC22A23 SLC22A8 SLC37A3 SLC44A2 SLC9A3 SMURF1 SORBS2 SPG7 SPI1 SPIRE2 ST7 SYNJ2 TAF4 TBC1D1 THBS2 TMEM150B TPST1 TRAPPC9 TSPAN14 TTC22 TUBGCP2 VENTX VRTN WDR81 ZFPM1 ZNF385A ZNF575 ZNF653
